Paper: PMC7801454
Source: Rummagene, which extracts columns of genes from supplementary tables. Genes are given as human symbols even where the study used another organism, and not in the table's order.

Column: 41392_2020_437_MOESM1_ESM.docx-0-Gene_refGene
Caption: As shown in Fig. **1a**  Supplementary file
Genes (7): KMT2D, EP300, TET2, EZH2, CREBBP, KMT2C, ARID1A
